Source: Rummagene, which extracts columns of genes from supplementary tables. Genes are given as human symbols even where the study used another organism, and not in the table's order.

Genes (8): ATF6 HSPA5 ATF4 XBP1 ERN1 FGF21 DDIT3 EIF2AK3
Column: v1.xml-Table_1-Gene

Paper: PMC5221503
